Source: Rummagene, which extracts columns of genes from supplementary tables. Genes are given as human symbols even where the study used another organism, and not in the table's order.

Genes (16): AP2A1, SOD1, BCL2, TP53, RPS18, B2M, VEGFA, IL6, GAPDH, CAT, PPIA, CXCL8, CASP3, EGR1, RPL13A, MT1A
Column: nanomaterials-07-00212.nxml--Gene_Name
Caption: inflammatory response (IL6; IL8; IL1b), neovascularization, tissue regeneration (HIF1α; VEGFA), and internalization (AP2A1), see **Table 1**  Primers used in this work. Fw: forward, Rv: reverseACTβRvB2MGAPDHRPL13ARPS18PPIAMT1AHsp70CATSODP53CASP3BCL2EGR1HIF1αVEGFIL6IL8IL1bAP2A1

Paper: PMC5575694
